Paper: PMC8313419
Source: Rummagene, which extracts columns of genes from supplementary tables. Genes are given as human symbols even where the study used another organism, and not in the table's order.

Column: 12035_2021_Article_2485.nxml--Transcription_factor
Caption: Lung RNA-Seq data on SARS-CoV-2 infection and their controls were analyzed. Of 2**1**  Transcription factors localized into lung-derived exosome on COVID infectionBCL3BLOC1S1HESX1IRF2IRF9JUNDLITAFMIER1MXD1NFKBIDPHF11SP110SP140SP140LSTAT1STAT4TRIM22TRIM38ZNF385A
Genes (19): BCL3, BLOC1S1, HESX1, IRF2, IRF9, JUND, LITAF, MIER1, MXD1, NFKBID, PHF11, SP110, SP140, SP140L, STAT1, STAT4, TRIM22, TRIM38, ZNF385A
